Paper: PMC11406290
Gene lists read by software from the paper's tables and supplementary files (Rummagene). Names were converted to human gene symbols, whatever the organism studied; row order is not kept.

Column: pnas.2405821121.sapp.pdf-0-CCL1
Genes (14): IL1RN, CXCL10, MIF, IL2, CCL2, CCL5, IL18, IL10, CXCL1, IL6, CXCL11, ICAM1, CXCL12, IL13
